Paper: PMC11727339
Source: Rummagene, which extracts columns of genes from supplementary tables. Genes are given as human symbols even where the study used another organism, and not in the table's order.

Column: v1.xml-Table_1-IMS-IMM_protein
Genes (5): EFHD1 GPD2 LETM1 MICU1 S100A1

Column: v1.xml-Table_2-Ca2_sensor
Genes (6): EFHD1 LETM1 MICU3 S100A1 SLC25A12 SLC25A13

Column: v1.xml-Table_3-IMS-Ca2_sensor
Genes (6): EFHD1 MCU MICU1 MICU3 S100A1 SLC25A23
